Paper: PMC5862875
Source: Rummagene, which extracts columns of genes from supplementary tables. Genes are given as human symbols even where the study used another organism, and not in the table's order.

Column: 41408_2018_62_MOESM1_ESM.xls-Table_S2-gene
Caption: and complementary to the exons, untranslated regions, and splice sites of 465 genes (Tables **S1**)  Supplemental Tables(XLS 13041 kb)
Genes (457): AASS, ABCA2, ABCC4, ACACA, ACSM4, ACTG1, ADCY8, ADGRB2, ADRA2B, AGAP5, AGTR2, AHNAK2, AICDA, AKAP6, AKT1, ALK, ANK2, ANK3, ANKHD1, ANKRD18B, ANP32E, ANTXR2, APEX1, APEX2, AQP7, ARHGEF11, ARID1A, ARID2, ATF7IP, ATM, ATR, ATXN7L3B, AXL, BBC3, BCL2L1, BCL2L11, BCL7A, BCORL1, BIRC2, BIRC3, BLM, BRAF, BRCA2, BSN, BTG1, C2, CARD11, CCDC88A, CCND1, CCND3, CDC27, CDC42EP2, CDCA2, CDCA7L, CDH8, CDHR1, CDKN1B, CDKN2A, CDKN2C, CELSR2, CEP126, CGGBP1, CHD2, CHD3, CHEK2, CKM, CKS1B, CLDN4, CLIP1, CMYA5, CNKSR2, CNTNAP2, COBLL1, COL11A2, COL4A1, COX7B2, CPXCR1, CR1, CRPPA, CSMD2, CSMD3, CST4, CTCFL, CXCR4, CYLD, DAAM1, DCAF16, DCLK2, DCLRE1C, DDX11, DENND4B, DICER1, DIRAS2, DIRAS3, DIS3, DKK1, DNAH11, DNAH2, DNAH5, DNAH9, DNAJC11, DNMT3A, DOLK, DST, DTNB, DTX1, DUSP28, DYNC2H1, EFCAB6, EGFL6, EGR1, EHD1, EID1, EID2B, EP400, EXO1, EXOC4, EXOG, FAF1, FAM167A, FAT3, FAT4, FBN2, FBXO36, FCGBP, FERMT2, FFAR2, FGFR3, FLG, FMN1, FNDC3A, FOXD4L1, FRZB, FUT4, FXYD6, GCNT1, GCSAM, GJB3, GNG7, GREM1, GRIA2, GRM7, GSTO2, H1-10, H1-2, H1-3, H1-4, H2AC11, H2AC17, H2AC20, H2AC25, H2AC6, H2AC8, H2AX, H2BC11, H2BC12, H2BC13, H2BC14, H2BC17, H2BC21, H2BC3, H3C10, H3C13, H3C3, H3C4, H3C6, H3C7, H3C8, H4C16, H4C2, H4C3, H4C5, H4C8, HAUS3, HECW1, HERC4, HLA-A, HLA-DRB1, HMCN1, HOXA4, HOXA9, HTR6, HUWE1, HYDIN, ID2, IDH1, IFI44, IGF1R, IGLL5, IKBKB, IL6ST, IMP3, INTS12, IQSEC1, IRF4, IRX2, JAK2, KALRN, KASH5, KCNE4, KCNH4, KCNN3, KDM6A, KDM6B, KIF26B, KIT, KMT2A, KMT2E, KRAS, KRTAP5-10, KRTDAP, KTI12, LAMA1, LCE3A, LIG1, LIG3, LIG4, LILRB3, LRATD1, LRRC3B, LRRC4C, LRRK2, LRRN1, LRRTM4, LTB, LTBR, LYPLA2, MAF, MAFB, MAGEC3, MAGED1, MALL, MAP4K4, MAX, MDC1, MED12, MED12L, MEOX1, MERTK, MKI67, MLH1, MLH3, MLLT3, MMP7, MOGAT3, MOV10L1, MRE11, MSH2, MSH3, MSH5, MSH6, MSRA, MTOR, MYC, MYO10, MYOM1, NACA2, NADK, NALCN, NAT1, NBEA, NBN, NCOA6, NDUFAF3, NEB, NFKB1, NFKB2, NHEJ1, NLRC5, NLRP2, NOTCH1, NOTCH2, NRAS, NRXN1, NSD2, OBSCN, OR1L8, OR1N2, OR1S2, OR5P3, PABIR3, PABPC3, PARP1, PAX5, PAXIP1, PCLO, PCMTD1, PCNA, PCSK5, PDE4DIP, PEG10, PHKB, PHOX2B, PIK3C2G, PIK3CA, PIM1, PKHD1, PLA2G2D, PLG, PLXDC2, PMS2, PNKP, PNRC1, POLQ, PRDM1, PRIM2, PRKACB, PRKCD, PRKD2, PRKDC, PRND, PRUNE2, PSMD1, PTBP2, PTCH2, PTPN11, PTPN14, PTPRD, PTPRZ1, PURA, RAD50, RAG1, RAG2, RALGAPA2, RASA2, RB1, RBBP8, RBM25, RBMXL2, RELA, RETREG1, REV3L, RGS2, RIF1, RNF133, RNF150, RNF151, RNF168, RNF40, RNF8, ROBO1, ROBO2, ROS1, RP1L1, RPA4, RPL10, RPP14, RPRD1B, RPS28, RPSA2, RRBP1, RYR1, RYR2, RYR3, SAMHD1, SAMSN1, SCAF11, SCN2A, SETD2, SF3B1, SHC3, SKP2, SLC24A1, SLC35G2, SLC36A1, SLC48A1, SLC6A11, SLC9D1, SLIT2, SLIT3, SNRNP48, SOCS1, SOX7, SP140, SPOP, SPRY2, SRSF2, ST7, STARD13, STAT3, STX5, SUPT5H, SUPT6H, SYMPK, SYNE1, SYNRG, TACC2, TBCC, TBP, TCEAL3, TCF3, TECTA, TENT5C, TGFB1, THRAP3, TJP3, TLR5, TMEM143, TMEM177, TMEM216, TMSB4X, TNFSF13B, TNKS, TOM1L1, TOMM70, TP53, TP53BP1, TP63, TPBG, TPTE, TRAF3, TRAK1, TRAPPC5, TRIM28, TRIO, TRIP12, TRPM3, TTC7B, U2AF1, UBB, ULK4, UNG, UPF3A, USH2A, USP50, VCAN, VCPIP1, VDR, WDR87, WWOX, XBP1, XKR6, XRCC1, XRCC4, XRCC5, XRCC6, YAP1, YTHDF2, ZCRB1, ZFHX3, ZFHX4, ZIM3, ZNF100, ZNF148, ZNF208, ZNF235, ZNF257, ZNF318, ZNF319, ZNF326, ZNF431, ZNF493, ZNF616, ZNF681, ZNF717, ZNF721, ZNF91

Column: 41408_2018_62_MOESM1_ESM.xls-Table_S2-Ensembl_Gene_ID
Caption: and complementary to the exons, untranslated regions, and splice sites of 465 genes (Tables **S1**)  Supplemental Tables(XLS 13041 kb)
Genes (439): AASS, ABCA2, ABCC4, ACSM4, ACTG1, ADCY8, ADGRB2, AGAP5, AGTR2, AHNAK2, AICDA, AKAP6, AKT1, ALK, ANK2, ANK3, ANKHD1, ANKRD18B, ANP32E, ANTXR2, APEX1, APEX2, AQP7, ARHGEF11, ARID1A, ARID2, ATF7IP, ATM, ATR, ATXN7L3B, AXL, BBC3, BCL2L1, BCL2L11, BCL7A, BCORL1, BIRC2, BIRC3, BLM, BRAF, BRCA2, BSN, BTG1, C2, CARD11, CCDC88A, CCND1, CCND3, CDC27, CDC42EP2, CDCA2, CDCA7L, CDH8, CDHR1, CDKN1B, CDKN2A, CDKN2C, CELSR2, CEP126, CGGBP1, CHD2, CHD3, CHEK2, CKM, CKS1B, CLDN4, CLIP1, CMYA5, CNKSR2, CNTNAP2, COBLL1, COL11A2, COL4A1, COX7B2, CPXCR1, CR1, CRPPA, CSMD2, CSMD3, CST4, CTCFL, CXCR4, CYLD, DAAM1, DCAF16, DCLK2, DCLRE1C, DDX11, DENND4B, DICER1, DIRAS2, DIRAS3, DIS3, DKK1, DNAH11, DNAH2, DNAH5, DNAH9, DNAJC11, DNMT3A, DOLK, DST, DTNB, DTX1, DUSP28, DYNC2H1, EFCAB6, EGFL6, EGR1, EHD1, EID1, EID2B, EP400, EXO1, EXOC4, EXOG, FAF1, FAM167A, FAT3, FAT4, FBN2, FBXO36, FERMT2, FFAR2, FGFR3, FLG, FMN1, FNDC3A, FOXD4L1, FRZB, FUT4, FXYD6, GCNT1, GCSAM, GJB3, GNG7, GREM1, GRIA2, GRM7, GSTO2, H1-10, H1-2, H1-3, H1-4, H2AC11, H2AC20, H2AC25, H2AC6, H2AX, H2BC11, H2BC12, H2BC13, H2BC21, H3C13, H3C4, H4C16, H4C3, H4C8, HAUS3, HECW1, HERC4, HLA-A, HLA-DRB1, HMCN1, HOXA4, HOXA9, HTR6, HUWE1, HYDIN, ID2, IDH1, IFI44, IGF1R, IGLL5, IKBKB, IL6ST, IMP3, INTS12, IQSEC1, IRF4, IRX2, JAK2, KALRN, KASH5, KCNE4, KCNH4, KCNN3, KDM6A, KDM6B, KIF26B, KIT, KMT2A, KMT2E, KRAS, KRTAP5-10, KRTDAP, KTI12, LAMA1, LCE3A, LIG1, LIG3, LIG4, LILRB3, LRATD1, LRRC3B, LRRC4C, LRRK2, LRRN1, LRRTM4, LTB, LTBR, LYPLA2, MAF, MAFB, MAGEC3, MAGED1, MALL, MAP4K4, MAX, MDC1, MED12, MED12L, MEOX1, MERTK, MKI67, MLH1, MLH3, MLLT3, MMP7, MOGAT3, MOV10L1, MRE11, MSH2, MSH3, MSH5, MSH6, MSRA, MTOR, MYC, MYO10, MYOM1, NACA2, NADK, NALCN, NAT1, NBEA, NBN, NCOA6, NDUFAF3, NEB, NFKB1, NFKB2, NHEJ1, NLRC5, NLRP2, NOTCH1, NOTCH2, NRAS, NRXN1, NSD2, OBSCN, OR1L8, OR1N2, OR1S2, OR5P3, PABIR3, PABPC3, PARP1, PAX5, PAXIP1, PCLO, PCMTD1, PCNA, PCSK5, PDE4DIP, PEG10, PHKB, PHOX2B, PIK3C2G, PIK3CA, PIM1, PKHD1, PLA2G2D, PLG, PLXDC2, PMS2, PNKP, PNRC1, POLQ, PRDM1, PRIM2, PRKACB, PRKCD, PRKD2, PRKDC, PRND, PRUNE2, PSMD1, PTBP2, PTCH2, PTPN11, PTPN14, PTPRD, PTPRZ1, PURA, RAD50, RAG1, RAG2, RALGAPA2, RASA2, RB1, RBBP8, RBM25, RBMXL2, RELA, RETREG1, REV3L, RGS2, RIF1, RNF133, RNF150, RNF151, RNF168, RNF40, RNF8, ROBO1, ROBO2, ROS1, RP1L1, RPA4, RPL10, RPP14, RPRD1B, RPS28, RRBP1, RYR1, RYR2, RYR3, SAMHD1, SAMSN1, SCAF11, SCN2A, SETD2, SF3B1, SHC3, SKP2, SLC24A1, SLC35G2, SLC36A1, SLC48A1, SLC6A11, SLC9D1, SLIT2, SLIT3, SNRNP48, SOCS1, SOX7, SP140, SPOP, SPRY2, SRSF2, ST7, STARD13, STAT3, STX5, SUPT5H, SUPT6H, SYMPK, SYNE1, TACC2, TBCC, TBP, TCEAL3, TCF3, TECTA, TENT5C, TGFB1, THRAP3, TJP3, TLR5, TMEM143, TMEM177, TMEM216, TMSB4X, TNFSF13B, TNKS, TOM1L1, TOMM70, TP53, TP53BP1, TP63, TPBG, TRAF3, TRAK1, TRAPPC5, TRIM28, TRIO, TRIP12, TRPM3, TTC7B, U2AF1, UBB, ULK4, UNG, UPF3A, USH2A, USP50, VCAN, VCPIP1, VDR, WDR87, WWOX, XBP1, XKR6, XRCC1, XRCC4, XRCC5, XRCC6, YAP1, YTHDF2, ZCRB1, ZFHX3, ZFHX4, ZIM3, ZNF100, ZNF148, ZNF208, ZNF235, ZNF257, ZNF318, ZNF319, ZNF326, ZNF431, ZNF493, ZNF616, ZNF681, ZNF717, ZNF721, ZNF91

Column: 41408_2018_62_MOESM1_ESM.xls-Table_S5-mm_gene1
Caption: and complementary to the exons, untranslated regions, and splice sites of 465 genes (Tables **S1**)  Supplemental Tables(XLS 13041 kb)
Genes (15): CCND1, CCND3, FCHSD2, GSDMC, IGH, IKZF1, IKZF2, IKZF4, IKZF5, LETM1, PPP6R3, PRICKLE1, TPCN2, TXNDC5, UBR2

Column: 41408_2018_62_MOESM1_ESM.xls-Table_S5-mm_gene2
Caption: and complementary to the exons, untranslated regions, and splice sites of 465 genes (Tables **S1**)  Supplemental Tables(XLS 13041 kb)
Genes (11): APOL3, ARHGAP23, ARHGAP27, ARHGAP44, BCL2L1, IGH, IKZF3, MAF, MAFB, MYO5A, WWOX

Column: 41408_2018_62_MOESM1_ESM.xls-Table_S5-census_gene1
Caption: and complementary to the exons, untranslated regions, and splice sites of 465 genes (Tables **S1**)  Supplemental Tables(XLS 13041 kb)
Genes (286): ABI1, ABL2, ACSL3, AFDN, AKAP9, ALDH2, ALK, APC, ARHGEF12, ARID1A, ARID2, ARNT, ATF1, ATIC, ATM, ATP1A1, BCL10, BCL11A, BCL11B, BCL6, BCL9, BIRC3, BMPR1A, BRAF, BRCA2, BRD3, BTG1, CACNA1D, CAMTA1, CARD11, CASP8, CBLB, CCDC6, CCND1, CCND2, CCND3, CD274, CD74, CDC73, CDK4, CDK6, CDKN2A, CDKN2C, CEP43, CHN1, COL2A1, COX6C, CREB1, CSF3R, CTNNB1, CUX1, DAXX, DCTN1, DDB2, DDX10, DDX6, DEK, DICER1, DNMT3A, EBF1, ECT2L, EGFR, EIF3E, ELK4, ELN, EML4, EPS15, ERC1, ERCC3, ERCC5, ETV1, ETV5, ETV6, EXT1, EXT2, EZH2, EZR, FANCE, FANCF, FANCG, FAS, FBXO11, FBXW7, FCGR2B, FEV, FGFR1, FGFR2, FH, FHIT, FIP1L1, FLT3, FNBP1, FOXA1, FOXL2, FOXP1, FUBP1, GATA3, GMPS, GNAQ, GOLGA5, GOPC, GPHN, H3-3A, H3C2, H4C9, HEY1, HIP1, HMGA2, HOOK3, HOXA13, HOXC11, HOXD11, HRAS, IDH1, IGH, IKZF1, IL2, IL6ST, IL7R, ITK, JAK1, JAK2, JAZF1, JUN, KCNJ5, KDM5A, KDR, KIAA1549, KIF5B, KLF4, KMT2D, KRAS, KTN1, LCK, LCP1, LHFPL6, LIFR, LMO1, LMO2, LPP, LRIG3, MAML2, MAX, MDM2, MDM4, MEN1, MET, MITF, MLF1, MLH1, MLLT10, MLLT3, MPL, MSH2, MUC1, MUTYH, MYB, MYC, MYCN, MYD88, NACA, NCOA2, NCOA4, NDRG1, NFE2L2, NFIB, NFKB2, NIN, NKX2-1, NOTCH1, NOTCH2, NPM1, NR4A3, NRAS, NRG1, NSD1, NSD2, NT5C2, NTRK1, NUMA1, NUP98, NUTM2A, NUTM2B, OMD, PAFAH1B2, PAX3, PAX5, PAX7, PAX8, PBRM1, PBX1, PCM1, PCSK7, PDE4DIP, PDGFRB, PHOX2B, PICALM, PIK3CA, PIK3R1, PIM1, PLAG1, PMS1, PMS2, POT1, POU2AF1, POU5F1, PPARG, PPFIBP1, PRDM1, PRDM16, PRF1, PSIP1, PTCH1, PTEN, PTPN11, PTPRB, PTPRC, PTPRK, PWWP2A, RAC1, RAD21, RAF1, RALGDS, RANBP17, RAP1GDS1, RB1, RBM15, RECQL4, RET, RPL22, RPL5, RPN1, RSPO2, RSPO3, SBDS, SDHB, SDHC, SDHD, SET, SF3B1, SFPQ, SHTN1, SLC34A2, SLC45A3, SMO, SOX2, SRGAP3, SUFU, SYK, TAL1, TAL2, TBL1XR1, TCEA1, TCF7L2, TCL1A, TENT5C, TERT, TET2, TFG, TFRC, TLX1, TLX3, TNFAIP3, TNFRSF14, TPM3, TPR, TRIM27, TRIM33, TRIP11, TRRAP, TSC1, TSHR, TTL, UBR5, VHL, VTI1A, WDCP, WIF1, WRN, WT1, WWTR1, XPA, XPC, XPO1, ZCCHC8, ZNF384

Column: 41408_2018_62_MOESM1_ESM.xls-Table_S5-census_gene2
Caption: and complementary to the exons, untranslated regions, and splice sites of 465 genes (Tables **S1**)  Supplemental Tables(XLS 13041 kb)
Genes (109): AKT2, AMER1, ASXL1, ATRX, AXIN1, BCL2, BCOR, BLM, BRD4, BRIP1, BUB1B, CANT1, CBFA2T3, CBFB, CBLC, CCNE1, CD79B, CDH1, CDH11, CEBPA, CHEK2, CIC, CIITA, CLTCL1, COL1A1, CREBBP, CYLD, DDX5, DNM2, ELF4, ELL, ERCC2, ERCC4, ERG, ETV4, FANCA, FUS, GAS7, GNA11, GNAS, GPC3, H3-3B, HERPUD1, HLF, IDH2, IGH, IL21R, JAK3, KDM6A, KLK2, LASP1, LSM14A, LYL1, MAF, MAFB, MALT1, MAP2K1, MAP2K4, MLLT1, MN1, MRTFA, MSI2, MSN, MTCP1, MYH11, MYH9, MYO5A, NF2, NFATC2, NONO, NTRK3, OLIG2, P2RY8, PALB2, PDGFB, PER1, PLCG1, PML, PPP2R1A, PRKAR1A, RNF43, RPL10, RUNX1, SDC4, SETBP1, SH3GL1, SMAD4, SMARCB1, SMARCE1, SOCS1, SRSF2, SS18, SS18L1, STAG2, STAT3, STK11, SUZ12, TAF15, TCF12, TCF3, TFE3, TMPRSS2, TP53, U2AF1, USP6, YWHAE, ZNF331, ZNF521, ZRSR2

Column: 41408_2018_62_MOESM1_ESM.xls-Table_S6-gene
Caption: and complementary to the exons, untranslated regions, and splice sites of 465 genes (Tables **S1**)  Supplemental Tables(XLS 13041 kb)
Genes (14): CCND1, CCND3, DHX35, FGFR3, LETM1, MAF, MAFB, MYC, MYEOV, NSD2, PPP6R3, TPCN2, UBR2, WWOX

Column: 41408_2018_62_MOESM1_ESM.xls-Table_S8-gene_name; 41408_2018_62_MOESM1_ESM.xls-Table_S8-default_gene_name
Caption: and complementary to the exons, untranslated regions, and splice sites of 465 genes (Tables **S1**)  Supplemental Tables(XLS 13041 kb)
Genes (427): AASS, ABCA2, ABCC4, ACACA, ACSM4, ACTG1, ADCY8, ADGRB2, ADRA2B, AHNAK2, AICDA, AKAP6, ALK, ANK2, ANK3, ANKHD1, ANKHD1-EIF4EBP3, ANKRD18B, ANP32E, ANTXR2, APEX1, APEX2, AQP7, ARHGEF11, ARID1A, ARID2, ATF7IP, ATM, ATR, AXL, BBC3, BCL2L11, BCL7A, BCORL1, BIRC2, BIRC3, BLM, BRAF, BRCA2, BSN, BTG1, CARD11, CCDC88A, CCND1, CCND3, CDC27, CDC42EP2, CDCA2, CDCA7L, CDH8, CDHR1, CDKN1B, CDKN2A, CDKN2C, CELSR2, CEP126, CFB, CHD2, CHD3, CHEK2, CKM, CLIP1, CMYA5, CNKSR2, CNTNAP2, COBLL1, COL11A2, COL4A1, CPXCR1, CR1, CRPPA, CSMD2, CSMD3, CST4, CTCFL, CXCR4, CYLD, DAAM1, DCAF16, DCLK2, DCLRE1C, DDX11, DENND4B, DICER1, DIRAS2, DIRAS3, DIS3, DKK1, DNAH11, DNAH2, DNAH5, DNAH9, DNAJC11, DNASE1L1, DNMT3A, DOLK, DST, DTNB, DTX1, DUSP28, DYNC2H1, EFCAB6, EGFL6, EGR1, EHD1, EP400, EXO1, EXOC4, EXOG, FAF1, FAM153A, FAM167A, FAT3, FAT4, FBN2, FBXO36, FCGBP, FERMT2, FFAR2, FGFR3, FLG, FMN1, FNDC3A, FRZB, GCNT1, GCSAM, GJB3, GRIA2, GRM7, GSTO2, H1-1, H1-10, H1-3, H1-4, H2AC11, H2AC6, H2AC8, H2BC11, H2BC12, H2BC14, H2BC21, H3C10, H3C13, H3C3, H3C4, H3C6, H4C16, H4C2, H4C3, H4C5, H4C8, HAUS3, HECW1, HERC4, HLA-A, HLA-DRB1, HMCN1, HOXA4, HOXA9, HUWE1, HYDIN, ID2, IDH1, IFI44, IGF1R, IGLL5, IKBKB, IL6ST, IMP3, INTS12, IQSEC1, IRF4, ITIH1, JAK2, KALRN, KASH5, KCNE4, KCNH4, KCNN3, KDM6A, KDM6B, KIF26B, KIT, KMT2A, KMT2E, KRAS, KRTAP5-10, KRTAP5-8, KRTDAP, LAMA1, LIG1, LIG3, LIG4, LILRA6, LILRB3, LOC102724971, LRATD1, LRRC3B, LRRC4C, LRRK2, LRRN1, LRRTM4, LTB, LTBR, LYPLA2, MAF, MAFB, MAGEC3, MAGED1, MALL, MAP4K4, MAX, MDC1, MED12, MED12L, MEOX1, MERTK, MKI67, MLH1, MLH3, MLLT3, MMP7, MOGAT3, MOV10L1, MRE11, MSH2, MSH3, MSH5, MSH6, MSRA, MTOR, MYC, MYO10, MYOM1, NACA2, NADK, NALCN, NAT1, NBEA, NBN, NCOA6, NDUFAF3, NEB, NFKB1, NFKB2, NHEJ1, NLRC5, NLRP2, NOTCH1, NOTCH2, NRAS, NRXN1, NSD2, OBSCN, OR1L8, OR1N1, OR1N2, OR1S2, OR5P3, PABIR3, PABPC3, PARP1, PAX5, PAXIP1, PCLO, PCMTD1, PCNA, PCSK5, PDE4DIP, PEG10, PHKB, PHOX2B, PIK3C2G, PIK3CA, PIM1, PKHD1, PLA2G2D, PLG, PLXDC2, PMS2, PNKP, PNRC1, POLQ, PRDM1, PRIM2, PRKACB, PRKCD, PRKD2, PRKDC, PRND, PRUNE2, PSMD1, PTBP2, PTCH2, PTPN11, PTPN14, PTPRD, PTPRZ1, RAD50, RAG1, RALGAPA2, RASA2, RB1, RBBP8, RBM25, RBMXL2, RETREG1, REV3L, RIF1, RNF133, RNF150, RNF151, RNF168, RNF40, RNF8, ROBO1, ROBO2, ROS1, RP1L1, RPL10, RPP14, RPRD1B, RPS28, RRBP1, RYR1, RYR2, RYR3, SAMHD1, SAMSN1, SCAF11, SCN2A, SETD2, SF3B1, SHC1, SHC3, SLC24A1, SLC25A53, SLC35G2, SLC35G5, SLC36A1, SLC48A1, SLC6A11, SLC9D1, SLIT2, SLIT3, SOCS1, SOX7, SP140, SPOP, SPRY2, SRSF2, ST7, STARD13, STAT3, STX5, SUPT5H, SUPT6H, SYMPK, SYNE1, SYNRG, TACC2, TBCC, TBP, TCEAL3, TCF3, TECTA, TEDC1, TENT5C, TGFB1, THRAP3, TJP3, TLR5, TMEM121, TMEM143, TMEM216, TMSB4X, TNFSF13B, TNKS, TOM1L1, TOMM70, TP53, TP53BP1, TP63, TPBG, TPTE, TRAF3, TRAK1, TRAPPC5, TRIM28, TRIO, TRIP12, TRPM3, TTC7B, UBB, ULK4, UNG, UPF3A, USH2A, USP50, VCAN, VCPIP1, VDR, WDR87, WWOX, XBP1, XKR6, XRCC1, XRCC4, XRCC5, XRCC6, YAP1, YTHDF2, ZFHX3, ZFHX4, ZIM3, ZNF100, ZNF148, ZNF208, ZNF235, ZNF257, ZNF318, ZNF493, ZNF616, ZNF681, ZNF717, ZNF721, ZNF91

Column: 41408_2018_62_MOESM1_ESM.xls-Table_S8-ensembl_gene_id
Caption: and complementary to the exons, untranslated regions, and splice sites of 465 genes (Tables **S1**)  Supplemental Tables(XLS 13041 kb)
Genes (412): AASS, ABCA2, ABCC4, ACSM4, ACTG1, ADCY8, ADGRB2, AHNAK2, AICDA, AKAP6, ALK, ANK2, ANK3, ANKHD1, ANKHD1-EIF4EBP3, ANKRD18B, ANP32E, ANTXR2, APEX1, APEX2, AQP7, ARHGEF11, ARID1A, ARID2, ATF7IP, ATM, ATR, AXL, BBC3, BCL2L11, BCL7A, BCORL1, BIRC2, BIRC3, BLM, BRAF, BRCA2, BSN, BTG1, CARD11, CCDC88A, CCND1, CCND3, CDC27, CDC42EP2, CDCA2, CDCA7L, CDH8, CDHR1, CDKN1B, CDKN2A, CDKN2C, CELSR2, CEP126, CFB, CHD2, CHD3, CHEK2, CKM, CLIP1, CMYA5, CNKSR2, CNTNAP2, COBLL1, COL11A2, COL4A1, CPXCR1, CR1, CRPPA, CSMD2, CSMD3, CST4, CTCFL, CXCR4, CYLD, DAAM1, DCAF16, DCLK2, DCLRE1C, DDX11, DENND4B, DICER1, DIRAS2, DIRAS3, DIS3, DKK1, DNAH11, DNAH2, DNAH5, DNAH9, DNAJC11, DNASE1L1, DNMT3A, DOLK, DST, DTNB, DTX1, DUSP28, DYNC2H1, EFCAB6, EGFL6, EGR1, EHD1, EP400, EXO1, EXOC4, EXOG, FAF1, FAM153A, FAM167A, FAT3, FAT4, FBN2, FBXO36, FERMT2, FFAR2, FGFR3, FLG, FMN1, FNDC3A, FRZB, GCNT1, GCSAM, GJB3, GRIA2, GRM7, GSTO2, H1-1, H1-10, H1-3, H1-4, H2AC11, H2AC6, H2BC11, H2BC12, H2BC21, H3C13, H3C4, H4C16, H4C3, H4C8, HAUS3, HECW1, HERC4, HLA-A, HLA-DRB1, HMCN1, HOXA4, HOXA9, HUWE1, HYDIN, ID2, IDH1, IFI44, IGF1R, IGLL5, IKBKB, IL6ST, IMP3, INTS12, IQSEC1, IRF4, JAK2, KALRN, KASH5, KCNE4, KCNH4, KCNN3, KDM6A, KDM6B, KIF26B, KIT, KMT2A, KMT2E, KRAS, KRTAP5-10, KRTAP5-8, KRTDAP, LAMA1, LIG1, LIG3, LIG4, LILRA6, LILRB3, LRATD1, LRRC3B, LRRC4C, LRRK2, LRRN1, LRRTM4, LTB, LTBR, LYPLA2, MAF, MAFB, MAGEC3, MAGED1, MALL, MAP4K4, MAX, MDC1, MED12, MED12L, MEOX1, MERTK, MKI67, MLH1, MLH3, MLLT3, MMP7, MOGAT3, MOV10L1, MRE11, MSH2, MSH3, MSH5, MSH6, MSRA, MTOR, MYC, MYO10, MYOM1, NACA2, NADK, NALCN, NAT1, NBEA, NBN, NCOA6, NDUFAF3, NEB, NFKB1, NFKB2, NHEJ1, NLRC5, NLRP2, NOTCH1, NOTCH2, NRAS, NRXN1, NSD2, OBSCN, OR1L8, OR1N1, OR1N2, OR1S2, OR5P3, PABIR3, PABPC3, PARP1, PAX5, PAXIP1, PCLO, PCMTD1, PCNA, PCSK5, PDE4DIP, PEG10, PHKB, PHOX2B, PIK3C2G, PIK3CA, PIM1, PKHD1, PLA2G2D, PLG, PLXDC2, PMS2, PNKP, PNRC1, POLQ, PRDM1, PRIM2, PRKACB, PRKCD, PRKD2, PRKDC, PRND, PRUNE2, PSMD1, PTBP2, PTCH2, PTPN11, PTPN14, PTPRD, PTPRZ1, RAD50, RAG1, RALGAPA2, RASA2, RB1, RBBP8, RBM25, RBMXL2, RETREG1, REV3L, RIF1, RNF133, RNF150, RNF151, RNF168, RNF40, RNF8, ROBO1, ROBO2, ROS1, RP1L1, RPL10, RPP14, RPRD1B, RPS28, RRBP1, RYR1, RYR2, RYR3, SAMHD1, SAMSN1, SCAF11, SCN2A, SETD2, SF3B1, SHC1, SHC3, SLC24A1, SLC35G2, SLC35G5, SLC36A1, SLC48A1, SLC6A11, SLC9D1, SLIT2, SLIT3, SOCS1, SOX7, SP140, SPOP, SPRY2, SRSF2, ST7, STARD13, STAT3, STX5, SUPT5H, SUPT6H, SYMPK, SYNE1, TACC2, TBCC, TBP, TCEAL3, TCF3, TECTA, TEDC1, TENT5C, TGFB1, THRAP3, TJP3, TLR5, TMEM121, TMEM143, TMEM216, TMSB4X, TNFSF13B, TNKS, TOM1L1, TOMM70, TP53, TP53BP1, TP63, TPBG, TRAF3, TRAK1, TRAPPC5, TRIM28, TRIO, TRIP12, TRPM3, TTC7B, UBB, ULK4, UNG, UPF3A, USH2A, USP50, VCAN, VCPIP1, VDR, WDR87, WWOX, XBP1, XKR6, XRCC1, XRCC4, XRCC5, XRCC6, YAP1, YTHDF2, ZFHX3, ZFHX4, ZIM3, ZNF100, ZNF148, ZNF208, ZNF235, ZNF257, ZNF318, ZNF493, ZNF616, ZNF681, ZNF717, ZNF721, ZNF91

Column: 41408_2018_62_MOESM1_ESM.xls-Table_S9-Gene1
Caption: and complementary to the exons, untranslated regions, and splice sites of 465 genes (Tables **S1**)  Supplemental Tables(XLS 13041 kb)
Genes (25): AHNAK2, ATM, CDC27, DIS3, DNAH5, DST, FAT3, FAT4, HMCN1, IGLL5, KRAS, LAMA1, NEB, NRAS, OBSCN, PABPC3, PCMTD1, RP1L1, RYR1, RYR3, SYNE1, TENT5C, TP53, TPTE, ZFHX4

Column: 41408_2018_62_MOESM1_ESM.xls-Table_S9-Gene2
Caption: and complementary to the exons, untranslated regions, and splice sites of 465 genes (Tables **S1**)  Supplemental Tables(XLS 13041 kb)
Genes (24): ATM, CDC27, DIS3, DNAH5, DST, FAT3, FAT4, HMCN1, IGLL5, KRAS, LAMA1, NEB, NRAS, OBSCN, PABPC3, PCMTD1, RP1L1, RYR1, RYR3, SYNE1, TENT5C, TP53, TPTE, ZFHX4
